Source: Rummagene, which extracts columns of genes from supplementary tables. Genes are given as human symbols even where the study used another organism, and not in the table's order.

Genes (7): CCNB1, SESN2, MAD1L1, STAG1, HK1, PKM, LDHA
Column: MOL2-13-2010-s002.docx-2-Supplementary_Table_S3_Primers_used_in_this_study
Caption: the study methodologies conformed to the standards set by the Declaration of Helsinki. Table **S1**  Table S1 . Characteristics of the ESCC patients. Table S2 . The correlation between RAC1 and clinicopathological characteristics in ESCC (n = 106). Table S3 . Primers used in this study  Click here for additional data file

Paper: PMC6717762
